Paper: PMC3747048
Gene lists read by software from the paper's tables and supplementary files (Rummagene). Names were converted to human gene symbols, whatever the organism studied; row order is not kept.

Column: pone.0072184.pdf-1-Unnamed_0
Genes (7): AFP, PSIP1, POU5F1, NANOG, CRABP2, SOX2, DES
